Paper: PMC12583773
Gene lists read by software from the paper's tables and supplementary files (Rummagene). Names were converted to human gene symbols, whatever the organism studied; row order is not kept.

Column: 41598_2025_Article_22246.nxml-Table_3-Biomarker; 41598_2025_22246_MOESM1_ESM.docx-0-Gene; 41598_2025_22246_MOESM1_ESM.docx-2-Biomarker
Genes (7): IL1A, OAZ1, CXCL8, S100P, MMP9, SAT1, IL6
